Gene lists read by software from the paper's tables and supplementary files (Rummagene). Names were converted to human gene symbols, whatever the organism studied; row order is not kept.

Genes (29): GRAMD1A, ASNS, CTHRC1, SIRAL1, ACTR3, DBN1, CENPE, MPV17, LAMC1, E2F3, DCUN1D5, COMMD8, RASGEF1A, ESM1, GLA, CCDC88A, PLXNC1, ZNF354A, PEA15, PLVAP, NUP37, RFX5, SHCBP1, DDX39A, KPNA2, SPATC1L, TMEM144, YWHAZ, SLC38A6
Column: ol-15-06-9625.nxml--Gene
Caption: 30 most significant DEGs are presented in Figs. 1 and 2, Tables I and **II**  Top 30 most significant DEGs in HCC tissues compared with carcinoma adjacent tissuesCTHRC1PEA15CENPEC21orf56DBN1GLADDX39MPV17RFX5TMEM144ASNSSLC38A6GRAMD1ACOMMD8YWHAZPLXNC1PLVAPSHCBP1LAMC1ANXA2P2ACTR3CCDC88AE2F3FAM118BZNF354ARASGEF1ANUP37ESM1KPNA2DCUN1D5

Paper: PMC5958667
